Gene lists read by software from the paper's tables and supplementary files (Rummagene). Names were converted to human gene symbols, whatever the organism studied; row order is not kept.

Genes (8): BRAF, EGFR, KIT, KRAS, NRAS, PIK3CA, PTEN, TP53
Column: 41598_2021_2165_MOESM4_ESM.xlsx-Table_S_1-Suppelementary_Table_S1_Primer_sequence_and_length_of_PCR_product_of_8_cancer_related_genes
Caption: values of the eight cancer-related genes in each WGA sample are shown in Table **S2**  Supplementary Tables

Paper: PMC8613180
